Gene lists read by software from the paper's tables and supplementary files (Rummagene). Names were converted to human gene symbols, whatever the organism studied; row order is not kept.

Genes (27): ADAMTS8 COL11A1 COL12A1 COL15A1 COL16A1 COL18A1 COL6A2 CTHRC1 CTNNA1 FN1 HAS1 LAMA1 LAMA2 LAMA3 MMP14 MMP15 MMP2 MMP7 MMP9 PECAM1 SELP SPARC SPG7 TIMP1 TIMP2 TIMP3 VCAN
Column: fbioe-06-00066.nxml--ECM_gene_of_interest
Caption: Methods for meta-review survey: The articles reported in Tables 1–**4**  ECM-associated genes used as primary keywords in search parametersaCOL12A1COL15A1COL16A1COL7A1VCANCTNNA1CTNNB1

Genes (19): ADAMTS13 COL15A1 COL6A1 FN1 HAS1 ICAM1 LAMA1 LAMA2 LAMB1 MMP10 MMP16 MMP3 MMP7 MMP9 TIMP1 TIMP2 TIMP3 VCAM1 VCAN
Column: fbioe-06-00066.nxml--Gene_name
Caption: Methods for meta-review survey: The articles reported in Tables 1–**4**  ECM-associated genes used as primary keywords in search parametersaCOL12A1COL15A1COL16A1COL7A1VCANCTNNA1CTNNB1

Genes (15): ADAMTS1 ADAMTS13 ADAMTS8 MMP1 MMP10 MMP11 MMP12 MMP13 MMP2 MMP3 MMP7 MMP8 MMP9 SPG7 TIMP1
Column: fbioe-06-00066.nxml--ECM_protease
Caption: Methods for meta-review survey: The articles reported in Tables 1–**4**  ECM-associated genes used as primary keywords in search parametersaCOL12A1COL15A1COL16A1COL7A1VCANCTNNA1CTNNB1

Genes (10): COL4A2 COL6A1 COL6A2 COL8A1 LAMA1 LAMA2 LAMA3 LAMB1 LAMC1 SPARC
Column: fbioe-06-00066.nxml--BM
Caption: Methods for meta-review survey: The articles reported in Tables 1–**4**  ECM-associated genes used as primary keywords in search parametersaCOL12A1COL15A1COL16A1COL7A1VCANCTNNA1CTNNB1

Genes (11): HAS1 ICAM1 MMP14 MMP15 MMP16 PECAM1 SELE SELL SELP SPG7 VCAM1
Column: fbioe-06-00066.nxml--Transmembrane_molecules
Caption: Methods for meta-review survey: The articles reported in Tables 1–**4**  ECM-associated genes used as primary keywords in search parametersaCOL12A1COL15A1COL16A1COL7A1VCANCTNNA1CTNNB1

Genes (7): COL12A1 COL15A1 COL16A1 COL7A1 CTNNA1 CTNNB1 VCAN
Column: fbioe-06-00066.nxml--Collagens_Cell_adhesion
Caption: Methods for meta-review survey: The articles reported in Tables 1–**4**  ECM-associated genes used as primary keywords in search parametersaCOL12A1COL15A1COL16A1COL7A1VCANCTNNA1CTNNB1

Paper: PMC5978274
